Paper: PMC8022947
Gene lists read by software from the paper's tables and supplementary files (Rummagene). Names were converted to human gene symbols, whatever the organism studied; row order is not kept.

Column: supplemental_data_1_cwaa086.xlsx-GT31_names_sequences-Unnamed_5
Caption: metazoan nucleotide divisions of the National Center for Biotechnology Information (NCBI) Entrez Protein Database (**Supplemental Data**)  Click here for additional data file
Genes (9): B4GALNT2 B3GALT6 C4B A4GALT B3GALNT2 C1GALT1 B3GLCT B3GNT2 B3GNT5

Column: supplemental_data_1_cwaa086.xlsx-GT31_names_sequences-Unnamed_6
Caption: metazoan nucleotide divisions of the National Center for Biotechnology Information (NCBI) Entrez Protein Database (**Supplemental Data**)  Click here for additional data file
Genes (31): B3GNT5 GGTA1 RFNG A4GALT B3GALNT1 CHPF B3GNT9 CHSY1 CHSY3 B3GNT6 B3GNT7 B4GALNT2 B4GALT1 MFNG LFNG B3GNT2 B3GALNT2 B3GNT3 B3GALT9 B3GALT1 C1GALT1C1 B3GALT5 B3GLCT B4GALT2 B3GALT4 B3GALT2 B3GALT6 B3GNT8 C1GALT1 CHPF2 B3GNT4

Column: supplemental_data_1_cwaa086.xlsx-Figure_4-Unnamed_5
Caption: metazoan nucleotide divisions of the National Center for Biotechnology Information (NCBI) Entrez Protein Database (**Supplemental Data**)  Click here for additional data file
Genes (8): B3GALT6 B3GNT2 C4B A4GALT B4GALNT2 B3GALNT2 C1GALT1 B3GLCT

Column: supplemental_data_1_cwaa086.xlsx-Supplemental_figure_2-Unnamed_5
Caption: metazoan nucleotide divisions of the National Center for Biotechnology Information (NCBI) Entrez Protein Database (**Supplemental Data**)  Click here for additional data file
Genes (8): C4B B3GNT2 A4GALT B3GLCT C1GALT1 B3GALT6 B3GALNT2 C1GALT1C1

Column: supplemental_data_1_cwaa086.xlsx-Supplemental_figure_2-Unnamed_6
Caption: metazoan nucleotide divisions of the National Center for Biotechnology Information (NCBI) Entrez Protein Database (**Supplemental Data**)  Click here for additional data file
Genes (23): B3GALT6 B4GALNT2 B3GALT9 B3GNT3 CHPF B3GLCT CHSY1 B3GALT5 C1GALT1C1 B3GALT2 LFNG MFNG B3GALNT2 B3GALNT1 RFNG C1GALT1 B3GNT8 A4GALT CHPF2 CHSY3 B3GNT6 B3GALT4 B3GNT2

Column: supplemental_data_1_cwaa086.xlsx-Supplemental_figure_3-Unnamed_5
Caption: metazoan nucleotide divisions of the National Center for Biotechnology Information (NCBI) Entrez Protein Database (**Supplemental Data**)  Click here for additional data file
Genes (6): A4GALT B3GNT2 B4GALNT2 B3GALNT2 B3GNT5 B3GALT6

Column: supplemental_data_1_cwaa086.xlsx-Supplemental_figure_3-Unnamed_6
Caption: metazoan nucleotide divisions of the National Center for Biotechnology Information (NCBI) Entrez Protein Database (**Supplemental Data**)  Click here for additional data file
Genes (21): B3GNT2 B4GALNT2 A4GALT B3GALT2 B3GNT8 B3GALT1 B3GALNT2 B4GALT2 GGTA1 B3GNT4 B3GALT9 B3GNT6 B3GNT7 B3GNT5 B3GALT5 B3GNT3 B3GNT9 B3GALT6 B4GALT1 B3GALNT1 B3GALT4
